Source: Rummagene, which extracts columns of genes from supplementary tables. Genes are given as human symbols even where the study used another organism, and not in the table's order.

Genes (19): ANAPC1 HSP90AA1 H3C14 RHOA H2AC20 SOD2 H3-4 H2BC11 MAPK1 AURKA H2AC18 H2BC21 BMI1 HUWE1 H2BC5 CDK4 JUN XIAP SRSF1
Column: mmr-23-06-12114.nxml--Unnamed_1
Caption: defined as hub genes since they could serve a critical role in the module (**Table IV**)  Hub genes of the miRNAs regulated by P4GeneHIST2H2BEHIST2H2ACHIST1H2BJHIST1H2BDCDK4HIST2H2AA3HIST3H3HIST2H2AABMI1HIST2H3CHSP90AA1MAPK1JUNRHOASRSF1ANAPC1HUWE1XIAPSOD2AURKA

Paper: PMC8097752
